Gene lists read by software from the paper's tables and supplementary files (Rummagene). Names were converted to human gene symbols, whatever the organism studied; row order is not kept.

Genes (21): BTC CCL25 CCL3 CD36 CD6 CXCL1 CXCL16 CXCL9 DLL4 EDAR EGF FGF2 FRZB HGF ICAM1 IL17B IL1RN IL22 IL7 PPBP SLAMF1
Column: 41380_2023_2097_MOESM2_ESM.xlsx-Sheet1-Unnamed_2

Paper: PMC10827659
